Paper: PMC6224395
Gene lists read by software from the paper's tables and supplementary files (Rummagene). Names were converted to human gene symbols, whatever the organism studied; row order is not kept.

Column: 41398_2018_Article_281.nxml--Antigen
Caption: Cells were fixed with 4% paraformaldehyde (Sigma), followed by membrane permeabilization and blocking with 0.**2**  AntibodiesMAP2BRN2CUX2VGLUT1VGLUT2Tau (MAPT)SYPDISC1 (3G10)GAPDHSYN IUNC5DTUJ1NeuN
Genes (8): UNC5D, MAP2, GAPDH, SLC17A6, CUX2, POU3F2, SYP, SLC17A7

Column: 41398_2018_281_MOESM7_ESM.xlsx-Supp_Table_1-Unnamed_0
Caption: Supplementary Tables
Genes (173): EPC2, ETV1, ARC, ITGAM, POU3F2, KDM4A, DCX, DIAPH3, GABRA1, GPHN, SLC17A7, SRR, CACNA1C, HTR3A, IMMP2L, ZNF804A, PVALB, RORB, SYN1, NNMT, OLIG2, FES, SLC32A1, SATB2, KYNU, TCF4, ERBB4, HSPB3, FOXG1, SST, SHANK3, PDGFRA, FANCL, SLC39A8, RPS18, CNKSR2, ACTB, NTNG1, RGS6, ROBO1, FXR1, TMTC1, GSDME, CYFIP1, SLC1A3, TBR1, SCN2A, DYRK1A, POGZ, NRG1, VSIG2, BCL11A, MAPT, SNAP91, LHX6, DTX4, CLCN3, NRGN, PPP1R1B, MAP2, TMTC4, NECTIN3, TLE4, GRIK2, OTX2, CSMD1, GAPDH, CHD8, NR4A2, DLG4, DISC1, LMO4, ASCL1, GRIA3, DLG2, GPM6A, DPYD, CNTN4, POU3F3, CACNA1I, ATP2A2, MAN2A1, IDO2, GIT1, RBFOX3, SYNGAP1, BHLHE22, NEUROG2, GRIN1, EOMES, PTPRF, ZNF536, CACNB3, DGKI, CNTN6, SIX3, FMR1, MKI67, TLE3, SLC17A6, GFAP, BTG2, FRMD4B, MAD1L1, GRIA1, CAV1, NF1, EPHA3, PPP1R16B, NR2F1, SNX19, RERE, CUL3, LIMCH1, GRIN2B, IGSF9B, SYNE1, GRM3, CUX2, BCL11B, PRKD1, DNAJC19, FOXP2, DPP4, TLE1, SOX5, GRIK1, PTGIS, NETO1, SLC17A8, C11orf87, CACNB2, PAX6, NEFH, CPNE4, C1QA, NES, SHISA6, DKK3, SCN1A, SMG6, FZD1, NEK1, GALNT10, VRK2, CALB1, ACTR5, GPR6, SYT9, GAD1, TRANK1, BRINP2, CAMK2A, MBP, TBC1D5, NLGN4X, TSNARE1, DRD2, GRIK3, PCP4, ZSWIM6, GRIA2, DLGAP1, CYP26B1, FEZF2, NCAM1, FURIN, GRIA4, HCN1, CUX1, KCTD13, GRIN2A, SLC4A10
